Source: Rummagene, which extracts columns of genes from supplementary tables. Genes are given as human symbols even where the study used another organism, and not in the table's order.

Genes (865): ACAN, ACBD6, ADAD2, ADAM15, ADAMTS10, ADAR, ADGRL1, ADM, ADRA1A, ADRA1B, AGAP3, AHI1, AHNAK, AK9, AKAP11, AKAP4, ALDH3A1, ALDH9A1, ALS2CL, AMBN, AMER3, AMMECR1, AMZ1, ANK3, ANKIB1, ANKLE1, ANKS1A, ANO4, ANO8, ANP32B, AP1G1, AP3D1, AP5Z1, APOB, APOBEC1, APTX, AQP3, AQP6, ARHGAP10, ARHGEF10, ARHGEF12, ARHGEF15, ARHGEF33, ARID3C, ARID5B, ARMCX4, ARRB2, ARSF, ARSH, ARX, ASB15, ASCC2, ASGR2, ASIC4, ASXL2, ATCAY, ATF5, ATN1, ATP11C, ATP6V1G1, ATRN, ATXN1, ATXN3, AURKA, BACE2, BAIAP3, BCAS3, BEND4, BEST3, BEST4, BHLHE41, BICD1, BICRA, BRCA1, BRD3, BRD4, BRD9, BRSK1, BTBD18, BTBD7, BTNL3, BTNL9, C10orf90, C11orf24, C11orf91, C1QTNF1, C2CD4D, C3orf80, C5AR2, C5orf22, C8B, C8orf89, CA9, CACNA1A, CACNA1E, CACNA1G, CACNA1H, CACNG8, CAMK4, CAMSAP3, CAP2, CAPN10, CAPN12, CARMIL3, CASC3, CBARP, CBR3, CCDC117, CCDC154, CCDC180, CCDC38, CCL15, CCNB3, CCNL2, CD163, CD200R1L, CD22, CD276, CD55, CDC27, CDC42EP1, CDC42EP5, CDH18, CDK13, CDK2AP2, CDKN2A, CEACAM16, CECR2, CELSR2, CEP192, CERCAM, CERS2, CFI, CGNL1, CHCHD10, CHD3, CHD8, CHEK2, CHST15, CIC, CIMAP1D, CLIP2, CNGA2, CNN1, CNN2, COG1, COL3A1, COL4A5, COL6A2, COLEC12, COQ6, COQ8A, CORO1C, CPA2, CPAP, CPEB2, CPNE5, CPSF1, CPXCR1, CPXM1, CREB5, CRMP1, CRTAM, CTBP2, CTDP1, CTNNA3, CTRC, CUL9, CYP24A1, DAPL1, DBNDD1, DCDC2, DDB2, DEAF1, DENND1C, DERL1, DESI2, DGKE, DHTKD1, DIS3L, DLGAP4, DMAP1, DMD, DMRT3, DMRTA2, DMXL2, DNAH1, DNAH14, DNAH2, DOP1B, DOT1L, DPEP2, DPF2, DPP9, DSG4, DSPP, DTYMK, DUOXA1, DUSP29, DUXA, DZIP1, EDA, EDEM2, EGFR, EHMT1, EIF2B2, EIF2S1, ELAVL3, ELMO2, EME1, EN1, ENTPD1, ENTPD2, EPPK1, EPS8, EPX, ERICH1, ERICH6, ERICH6B, ESX1, ESYT1, ETNK2, EVC, EVX2, EXTL3, EYA4, FAM120B, FAM186A, FAM47A, FAM47C, FAM50B, FAR1, FARS2, FAT2, FAT4, FBRS, FBXL15, FBXL16, FCRL3, FGF5, FKBP6, FLII, FMNL1, FMNL3, FOXE3, FPGT-TNNI3K, FREM2, FREM3, FRMD4A, FRYL, FSCN3, FSIP2, FTCD, FUS, FYB1, GAA, GABRA4, GAK, GALNT17, GALNT18, GALNT6, GASK1A, GATA4, GATAD1, GCN1, GDAP2, GDF7, GEN1, GLCCI1, GLI2, GNB5, GOLGA1, GP2, GPAT3, GPATCH4, GPR171, GPR27, GPR6, GRB14, GRK2, GSDMD, GSTA5, GTPBP2, GXYLT1, GYG2, H4C9, HAVCR1, HCN4, HDAC8, HECA, HECTD1, HECTD3, HIRA, HLA-DQB2, HLX, HMCN1, HNF4G, HOMEZ, HOXB1, HOXB9, HOXD13, HRCT1, HS3ST3A1, HSD17B4, HSP90AB1, HSPD1, HSPG2, HTATIP2, HUWE1, HYOU1, ICAM2, IFFO1, IGDCC3, IGDCC4, IGFN1, IGHMBP2, IGSF3, IHH, IL17RC, IL17RD, IL1RAPL2, IL1RN, IL2RG, IMPG1, INAVA, INTS1, IPO8, IQGAP2, IQSEC1, IQSEC2, IQSEC3, IRF3, IRF5, ITGA7, ITGB1, IVL, JPH2, KANSL1, KANSL1L, KARS1, KAT2B, KAT6A, KATNIP, KBTBD12, KCNA5, KCNC2, KCNJ15, KCNJ9, KCNQ1, KCTD8, KDM5A, KDM6B, KHSRP, KIAA0040, KIAA0825, KIAA0930, KIF17, KIF26B, KIF7, KLHDC9, KLHL35, KLHL38, KLRG2, KMT2A, KMT2D, KMT5A, KPNB1, KPRP, KRT10, KRT18, KRT8, KRT84, KRTAP2-2, KRTAP4-5, KRTAP5-11, KRTAP9-2, KRTAP9-4, KRTAP9-9, KSR1, LAMA1, LAMA2, LAMP3, LATS1, LCOR, LDLR, LENG9, LIG4, LLGL1, LMNTD2, LMTK3, LONRF2, LOXL2, LOXL3, LPCAT2, LRIG1, LRP1B, LRP6, LRP8, LRTM3, LSM4, LTBP3, MACROH2A1, MAD1L1, MAGEC1, MAGI2, MAML3, MAMLD1, MAN2B2, MANSC4, MAP3K11, MAP4, MAPK11, MAPKAPK2, MARCHF7, MBD6, MCM6, MED15, MED26, MEF2A, MEF2B, MEIOC, MESP2, MFF, MFN1, MISP3, MLXIP, MLXIPL, MRPL12, MRPL4, MRTFA, MTARC2, MTCH2, MTCL1, MTHFD1, MTMR11, MTMR9, MTUS1, MUC12, MUC16, MUC2, MUC3B, MUC4, MUC6, MUC7, MVD, MYBPC2, MYC, MYH6, MYL7, MYO10, MYO1D, MYO1G, MYO5C, MYO7A, MYO9B, MYRFL, MYSM1, N4BP2, NADK, NAGS, NAV3, NCK1, NDNF, NDOR1, NDRG2, NDUFS2, NEK4, NFATC1, NFIA, NGDN, NHSL1, NIT1, NLGN2, NLK, NLRP1, NNMT, NPDC1, NPW, NPY4R2, NR1I3, NRCAM, NRG2, NRG3, NRP1, NRXN2, NSDHL, NT5DC3, NTN1, NUP205, NYAP2, OAS1, OCIAD1, ODF1, OGA, OGFR, OR11G2, OR14A16, OR1B1, OR1L4, OR1L6, OR2L8, OR4A16, OR4C16, OR4L1, OR4X1, OR52E6, OR52N4, OR8I2, OR8U8, ORAI3, ORC4, OSBP2, OSR2, OTOL1, OTUD7A, PABPC4, PAGE1, PAK6, PANX3, PAQR6, PCDH15, PCDH8, PCDHB10, PCDHB6, PCDHGB1, PDE2A, PDE4DIP, PDLIM2, PDXDC1, PEF1, PER3, PEX6, PGRMC2, PHF8, PHKB, PHLDB1, PHLDB3, PHLPP1, PHOSPHO2-KLHL23, PHRF1, PICK1, PIK3C2A, PIK3C2G, PIK3CB, PIK3CG, PIP5K1C, PITPNM2, PKD1L1, PKM, PKN2, PKP2, PLA2G4D, PLCB3, PLCB4, PLCE1, PLCG2, PLCL2, PLD2, PLEKHG6, PLPPR2, PLXND1, PMEL, PNRC1, POFUT2, POLR1A, POLRMT, POU3F3, POU3F4, POU4F2, PPFIBP2, PPP1R12C, PPP1R13L, PPP1R21, PPP3R2, PRB3, PRDM2, PRICKLE1, PRICKLE2, PRKCQ, PRMT8, PROC, PRR14, PRRC2B, PRRX2, PSMD11, PTCH1, PTH1R, PTH2, PTPRF, PWWP2A, PYGL, PYROXD2, QSOX2, R3HCC1, RAB11FIP1, RAB33B, RAB3GAP1, RAB40B, RANBP3, RANBP9, RAPH1, RARRES1, RASSF10, RBBP6, RCOR3, RDH12, RENBP, RERE, RFC3, RGMA, RHBDF1, RIPOR1, RIPOR3, RNASEH2B, RNF10, RNF113B, RNF166, RNF19B, RNF212, RP1L1, RPAIN, RPL19, RPS6KB2, RPTOR, RPUSD1, RSL1D1, RTN4, RUNDC1, RWDD2B, RYR1, RYR2, RYR3, SALL3, SAP30, SAXO5, SBF1, SBNO2, SCAF1, SCAPER, SCT, SCUBE1, SEC24C, SECISBP2L, SEMA3B, SEZ6, SEZ6L, SF3B3, SH3BP5L, SH3GL3, SHF, SHFL, SHISA8, SHISAL2A, SHOX2, SHROOM4, SIK3, SIRPB1, SIRT6, SIX3, SIX6, SKIDA1, SKOR2, SLAMF7, SLC12A4, SLC17A4, SLC22A23, SLC25A18, SLC2A6, SLC33A1, SLC34A3, SLC35B2, SLC38A5, SLC39A5, SLC44A1, SLC45A1, SLC46A1, SLC4A2, SLC60A1, SLC6A1, SLC6A4, SLC7A8, SLC9C1, SMAP1, SMG8, SMPD1, SNTB1, SOFU1, SORCS2, SOX21, SP9, SPAG17, SPAST, SPATA17, SPINK5, SPMIP3, SPPL2A, SPTA1, SPTBN5, SREBF2, SSBP4, STAP2, STARD9, STK32C, STUM, SUCO, SUFU, SUSD1, SYNE1, SYNE2, SYNE3, SYT6, SYT9, SYTL1, SZT2, TACR1, TAF1L, TAF4, TARBP1, TAS2R30, TAS2R46, TAS2R50, TAS2R9, TBC1D8B, TBL1XR1, TCEAL5, TCF15, TCF20, TCF7L2, TCFL5, TDRD6, TEKTIP1, TENM3, TEX13A, TFPI, THTPA, THUMPD1, TIGD1, TMC1, TMC2, TMCO5A, TMED2, TMEM132A, TMEM151B, TMEM178B, TMEM200C, TMEM214, TMEM259, TMEM38A, TMPRSS12, TMPRSS15, TMTC1, TNFRSF1B, TNFSF8, TNRC18, TNRC6B, TNS1, TOP3A, TP53, TP53TG5, TPM4, TPRX1, TRAPPC8, TRH, TRHDE, TRIM24, TRIM46, TRIM66, TRIO, TRIOBP, TRMT1L, TSC2, TSHR, TSHZ1, TSPYL2, TSR3, TTC39C, TTLL2, TTN, TUBGCP3, TWIST1, TYMP, TYRO3, TYW5, U2AF2, UBAP2L, UBE2Q1, UBE2W, UBXN11, UIMC1, UPF3B, USP12, USP21, USP37, USP40, USP47, USP48, UTP20, VGF, VGLL3, VMAC, VPS13B, VPS39, VRK2, VSTM2L, WDR11, WDR81, WDR87, WNK1, WNK3, WNT7B, WRAP53, WRNIP1, WWC1, WWTR1, XIRP2, XPO5, YBX1, YIF1B, YME1L1, ZBTB21, ZBTB24, ZBTB8B, ZC3H13, ZC3H3, ZCCHC2, ZDHHC8, ZFP28, ZFPL1, ZFPM1, ZGRF1, ZIC2, ZMYM2, ZMYM6, ZNF180, ZNF212, ZNF257, ZNF266, ZNF273, ZNF28, ZNF292, ZNF395, ZNF486, ZNF517, ZNF518B, ZNF519, ZNF528, ZNF554, ZNF582, ZNF598, ZNF616, ZNF618, ZNF675, ZNF681, ZNF70, ZNF714, ZNF718, ZNF737, ZNF74, ZNF75D, ZNF787, ZNF846, ZNF92, ZNHIT2, ZSCAN2, ZZZ3
Column: mmc2.xlsx-Table1_2-Unnamed_3
Caption: covering ∼53.1% of the genome, but did not show a significant X chromosome amplification (**Table S1**)  Table S1. CNV and SNV mutation affected genes, related to Figure 2

Genes (59): ABL1, AKT1, AKT3, APC, AR, ATM, AURKB, BRAF, BRCA1, CCNB1, CCND1, CCNE1, CDH1, CDK1, CDK4, CDK6, CDKN1B, CHD1, CHEK2, CLDN4, CSF1R, CTNNB1, EGFR, ERBB2, ERG, EZH2, FGFR1, FGFR2, FGFR3, GNAQ, IGF1R, KIT, KRAS, MCL1, MDM2, MDM4, MITF, MLH1, MSH2, MSN, MYC, MYCN, NCOA2, NKX3-1, NOTCH1, PDE4D, PDGFRA, PTEN, PTPN11, QSOX2, RAD51, RAD51D, SCRIB, SKP2, SMARCB1, SMO, STK11, TP53, VHL
Column: mmc2.xlsx-Table1_3-Unnamed_3
Caption: covering ∼53.1% of the genome, but did not show a significant X chromosome amplification (**Table S1**)  Table S1. CNV and SNV mutation affected genes, related to Figure 2

Genes (80): RPL10, RPL10A, RPL10L, RPL11, RPL12, RPL13, RPL13A, RPL14, RPL15, RPL17, RPL18, RPL18A, RPL19, RPL21, RPL22, RPL23, RPL23A, RPL24, RPL26, RPL26L1, RPL27, RPL27A, RPL28, RPL29, RPL3, RPL30, RPL31, RPL32, RPL34, RPL35A, RPL36, RPL36AL, RPL37, RPL37A, RPL38, RPL39, RPL3L, RPL4, RPL5, RPL6, RPL7, RPL7A, RPL8, RPL9, RPLP0, RPLP1, RPLP2, RPS10, RPS11, RPS12, RPS13, RPS14, RPS15, RPS15A, RPS16, RPS17, RPS18, RPS19, RPS2, RPS20, RPS21, RPS23, RPS24, RPS25, RPS26, RPS27, RPS27A, RPS28, RPS29, RPS3, RPS3A, RPS4X, RPS5, RPS6, RPS6KB2, RPS7, RPS8, RPS9, RPSA, RRS1
Column: mmc5.xlsx-TableS4_1-Unnamed_2; mmc5.xlsx-TableS4_2-TableS4_2_Pancaner_difference_expression_of_normal_tumor_tissue_of_80_RP_genes
Caption: our 80 ribosomal protein genes, 78 were found to be downregulated in path 3 (**Table S4**)  Table S4. Significance of 80 ribosome protein genes, related to Figure 5

Genes (792): A1CF, ABCA12, ABHD12B, ABI3, ACADVL, ACP5, ACTA2, ACTG2, ADGRL2, ADIRF, AEBP1, AFAP1L2, AGR2, AGR3, AHRR, AIF1, AIF1L, AIG1, AIRE, AK5, AK7, AKIRIN2, AKR7L, ALG1L2, ALOX5, ALOX5AP, AMOT, AMZ1, ANGPTL4, ANKK1, ANKRA2, ANO1, ANO7, AP1B1, AP1S1, AP1S2, AP3S2, APOBEC3B, APOC4, APOD, APOF, ARAP1, AREG, ARF1, ARHGAP39, ARHGAP4, ARHGAP9, ARHGDIB, ARHGEF1, ARL6IP4, ARPIN, ARRB2, ARRDC1, ARSF, ARSL, ART3, AS3MT, ASPM, ASS1, ATG3, ATL1, ATL3, ATOSA, ATP6V1B2, AURKB, AVPI1, BBS2, BEX2, BEX4, BHLHE41, BIK, BIRC7, BLCAP, BMP1, BOP1, BSPRY, BUB1, C10orf67, C19orf33, C1QA, C1QC, C1QTNF2, C1QTNF4, C1orf141, C1orf162, C1orf54, C3, C5AR2, CACNA1A, CACNA1B, CAGE1, CALCOCO1, CALHM1, CALML5, CAMK2N1, CAPN8, CASP14, CASS4, CBR3, CBS, CCDC191, CCDC74A, CCDC74B, CCDC83, CCL2, CCNB1, CCNB2, CCNE2, CCNG2, CCNJL, CD163, CD52, CD81, CD86, CD93, CD99, CDC45, CDCA3, CDCA5, CDCA7, CDCA8, CDK1, CENPF, CENPW, CENPX, CEP15, CEP55, CFAP251, CFI, CGA, CGB2, CHAC2, CHMP2A, CHPF2, CHRNA2, CHRNA6, CHRNB4, CIBAR2, CITED1, CKAP2, CKB, CLDN3, CLDN4, CLDN7, CLEC2B, CLEC4A, CLPS, CLU, CMYA5, CNN1, CNTNAP2, COA3, COCH, COL17A1, COL4A5, COL5A1, COLEC11, COMTD1, CORIN, CPNE7, CPSF4, CRACR2B, CRB3, CREB3L4, CRISPLD1, CRYZL1, CSE1L, CSF1R, CSF2RB, CSK, CSMD2, CSRP1, CSTF3, CT83, CTHRC1, CTPS1, CTSA, CTSF, CTSH, CXCL17, CXCR4, CXXC5, CYBRD1, CYC1, CYP2W1, CYP3A4, CYTH1, DAB2, DARS2, DBNL, DCPH1, DCTPP1, DCUN1D3, DDX11, DEGS2, DENND2A, DHCR7, DHRS2, DIAPH1, DKK3, DLG2, DMKN, DNAH10, DNAH11, DNAH12, DNAH14, DNAH2, DNAH3, DNAH8, DNAJB13, DNAJB7, DNAJC12, DNAJC28, DNAJC5G, DNALI1, DOCK2, DPCD, DRD5, DSCAM, DSCC1, DSE, DSPP, DSTN, DUS1L, DYNC2I2, DYNC2LI1, DYNLRB2, DYNLT2B, E2F6, E2F8, EBF1, ECI2, ECM1, ECRG4, EDN3, EFCAB5, EFHD2, EFNA1, EGR2, EGR3, EIF5AL1, ELF5, EN1, ENG, EPB41L3, EPSTI1, ERBB2, ESR1, ETS2, F12, FABP2, FAM174A, FAM180B, FAM184B, FANCI, FANCL, FANK1, FAP, FBXL22, FCER1G, FCGR2A, FCGR3A, FCGRT, FERMT3, FGFR3, FGR, FILIP1L, FMO2, FOXA1, FOXC1, FOXD1, FOXP2, FOXQ1, FPR3, FRG2C, FRMD6, FSIP1, FURIN, FYB1, GABRB2, GABRE, GABRP, GADD45A, GAL, GDPD2, GFRAL, GJD4, GLDN, GLIPR2, GLRA2, GLYATL1, GMDS, GMFG, GNB1, GOLGA6L1, GP5, GPM6B, GPR183, GPR26, GPSM3, GRAMD1C, GRAMD2B, GRB14, GRIK1, GRINA, GRM3, GRM4, GRN, GRP, GSTO2, GTPBP4, GUK1, H2AC18, H2AC19, H2BC21, HASPIN, HCK, HCLS1, HCN1, HCST, HDAC1, HDAC9, HDGF, HEBP2, HELB, HELLS, HES6, HEXA, HK3, HLA-DQB1, HLA-DRB4, HLA-F, HMOX1, HOXA9, HRCT1, HSD17B8, HYCC1, IARS1, ID4, IFI16, IFI27L2, IFT43, IGDCC3, IGFBP7, IGLON5, IGSF9B, IL10RA, IL12RB2, IL17B, IL33, IL7R, INCA1, INPP4B, INSIG1, IP6K2, IQSEC2, IRF4, IRS1, IRX1, IRX3, ISM1, ITGA6, ITGB2, JOSD2, JUNB, KCND2, KCNH5, KCNK3, KCTD3, KDM5D, KIF16B, KIF18A, KIF23, KIF2C, KIF9, KIFC1, KLF17, KLHDC2, KLHL13, KLHL34, KLK1, KRT14, KRT17, KRT23, KRT5, L3MBTL4, LACTB, LAMA3, LAMB3, LAP3, LCN2, LCP1, LCP2, LECT2, LEP, LGALS7B, LGALS9, LGR4, LHFPL2, LHFPL3, LIMD2, LPO, LRIG1, LRIG3, LRP1, LRP1B, LSP1, LSS, LST1, LTB, LURAP1L, LY6K, LY96, LYPD6, LYPD6B, LZTFL1, MAB21L4, MAFB, MAGED2, MAMDC2, MANF, MAOB, MAP3K15, MAPK8, MARCHF8, MASTL, MATN2, MC2R, MCHR2, MCM3, MCUB, MEP1A, MGAT1, MIA, MMD, MME, MMP9, MNDA, MOGAT3, MPEG1, MPP1, MRLN, MROH6, MRRF, MS4A4A, MSANTD2, MSLN, MSMB, MST1, MT1F, MTFR2, MUC1, MUCL1, MXI1, MYB, MYBPC2, MYEOV, MYH15, MYL9, MYO1G, MYOM3, NAA10, NANOGNB, NAT10, NCF4, NCKAP1L, NDC1, NDC80, NDUFAF3, NDUFC1, NECTIN3, NIPSNAP2, NKG7, NKX2-5, NLRC5, NMU, NOTCH1, NPC1L1, NPL, NR1H4, NRARP, NRBP1, NSMF, NT5E, NTF4, NTN4, NUBP1, NUDT5, NUDT8, NUF2, NUSAP1, ODAD1, OLFML2B, OR2B6, OSR1, OTOG, OXTR, PADI2, PAPSS2, PARPBP, PARVG, PATZ1, PAWR, PAX1, PAXX, PBK, PCCB, PCK1, PCNX2, PDCD2L, PDCD4, PDGFRB, PDLIM1, PDLIM4, PDZD7, PDZK1IP1, PEG10, PER3, PGGHG, PGR, PHC2, PHF19, PHGDH, PHKG1, PI15, PIK3CG, PIK3R5, PKD1L2, PKHD1, PKHD1L1, PKM, PLAT, PLAU, PLD3, PLEKHA4, PLEKHB1, PLEKHO1, PLEKHO2, PLK1, PLOD2, PLPP1, PLPP2, PLXNB1, PLXND1, PMP2, PNPLA5, POGK, POMK, POU2F2, PPP1R14D, PPP1R1B, PRAP1, PRC1, PRDM14, PROCR, PRSS33, PSCA, PSMB9, PTGES2, PTGS1, PTN, PTP4A3, PTPN6, PTTG1, PUS7, PYCR1, QSOX1, QSOX2, RAB25, RAB27B, RAB31, RAB39A, RAB40B, RAB8B, RAB9A, RABEP1, RABEPK, RACGAP1, RAD51AP1, RAP1A, RASA3, RASGRF2, RASSF4, RBP7, RCN3, RECQL4, REDIC1, REEP6, RELT, REPS1, RERG, REX1BD, RFC3, RGS2, RHOA, RNASE1, RNASEH2A, RNASET2, RNF17, ROBO3, RPGRIP1, RPIA, RPL3L, RRP12, RTKN, RTL4, RUNX1T1, S100A1, S100A4, S100P, SACK1E, SAMD7, SAMHD1, SAMSN1, SASH3, SASS6, SBK1, SCG5, SCIN, SCN9A, SCRIB, SCUBE2, SDC2, SDF4, SEC14L3, SEC24D, SECTM1, SEMA6B, SERPINA10, SERPINB13, SESN1, SFRP1, SFT2D2, SH3BGRL, SH3TC2, SHC2, SHISA5, SHKBP1, SIPA1, SLA, SLAMF8, SLC13A1, SLC16A3, SLC22A9, SLC25A10, SLC25A27, SLC31A2, SLC34A2, SLC40A1, SLC5A10, SLC5A12, SLC7A1, SLC7A2, SLC7A5, SLC7A7, SLCO2B1, SLCO4C1, SLFN11, SLPI, SMAGP, SMARCA2, SMC4, SMIM19, SMIM3, SNCG, SNRPN, SNURF, SNX17, SOCS3, SORBS2, SOX11, SPARCL1, SPI1, SRCIN1, SRRM4, STAB1, STC2, STRIT1, STX1B, SULT1E1, SVEP1, SYNM, SYNPO, SYT8, TAMM41, TAP1, TAS2R20, TBC1D9, TBX3, TBX4, TCEAL1, TCEAL3, TCEAL4, TCEANC, TCIM, TDRKH, TECRL, TEDDM1, TEX10, TEX35, TEX9, TFAP2A, TFAP2C, TFEC, TFF1, TFF3, TGFBI, THBD, THEM6, THEMIS2, THSD4, THSD7A, THYN1, TIMCC, TIMM8A, TJP3, TLE1, TLR2, TLR4, TMEM101, TMEM144, TMEM237, TMEM80, TMEM98, TMPRSS2, TMPRSS7, TNFAIP8L2-SCNM1, TNFRSF14, TNS3, TOMM40, TOP1MT, TOR3A, TP53AIP1, TP63, TPD52, TPTE, TPTE2, TRABD, TRIM60, TRMT11, TRNP1, TRO, TROAP, TRPV6, TSPAN4, TSTD1, TTC22, TTC32, TTC8, TTK, TTLL4, TTPA, TTYH3, TYMS, TYROBP, UBE2T, UBXN1, UGT2A1, UMODL1, UNC13D, UPP1, USH2A, USP44, USP53, UTS2, VAMP5, VAV3, VCAN, VEZT, VGLL1, VKORC1L1, VRK2, VRTN, VSIG4, VSIR, VSX1, VTCN1, WDR1, WDR12, WFDC2, WIPF1, WLS, WWP1, ZC2HC1A, ZDHHC13, ZFHX3, ZFR2, ZMYND19, ZNF334, ZNF367, ZNF517, ZNF560
Column: mmc3.xlsx-TableS2_1-Unnamed_1
Caption: FOXC1/D1/Q1, NOTCH1, ART3, BIRC7, RAB40B, PTP4A3, CDK1, CLDN4/7, FGFR3, QSOX2, AURKB, SCRIB, and CCNB1 (**Table S2**)  Table S2. RNA clone marker genes, related to Figure 3

Genes (1703): A2M, AAMDC, ABCC6, ABRACL, ACADSB, ACKR3, ACOT1, ACOT2, ACOT9, ACP1, ACP5, ACSL1, ACTA2, ACTG2, ACVR1, ACYP1, ADA, ADAM28, ADAM8, ADAMDEC1, ADIRF, ADM, ADRA1A, AEBP1, AFP, AGMAT, AGPAT2, AGR2, AGR3, AIF1, AIG1, AK5, AKIP1, ALB, ALDH7A1, ALDOA, ALG5, ALOX5, ALOX5AP, ANG, ANGPTL4, ANKRD30A, ANKRD40CL, ANLN, ANO1, ANP32B, ANPEP, ANXA1, ANXA2, ANXA3, AP1S1, AP1S3, AP4S1, APBB1IP, APOBEC3A, APOBEC3B, APOBEC3D, APOC1, APOC2, APOD, APOE, APOL1, APP, AQP3, AQP9, AREG, ARF5, ARGLU1, ARHGAP36, ARHGEF38, ARL6IP5, ARPC1B, ARPC3, ARPC5L, ARRB2, ARRDC1, ARRDC3, ART3, ASF1B, ASPM, ASS1, ATCAY, ATF3, ATL1, ATOSA, ATOX1, ATP1B1, ATP1B3, ATP5F1C, ATP5F1E, ATP5IF1, ATP5MC1, ATP5MC2, ATP5MC3, ATP5ME, ATP5MF, ATP5MG, ATP5MJ, ATP5MK, ATP5PD, ATP5PF, ATP5PO, ATP6V0E1, ATP6V1B2, ATP6V1G1, ATRAID, AURKB, AVPI1, AZGP1, B2M, B3GNT6, BAMBI, BASP1, BATF, BBOX1, BBS4, BBS5, BCAR3, BCAT1, BCL2A1, BCL6, BDH2, BEND5, BEX1, BEX2, BEX3, BEX4, BGN, BHLHE41, BHMT2, BIK, BIRC5, BLCAP, BLOC1S1, BLVRA, BMP1, BNIP3L, BOLA2B, BOP1, BRI3, BST2, BTF3, BUB1, BUD31, C12orf57, C17orf75, C18orf32, C19orf33, C1QA, C1QB, C1QC, C1QTNF4, C1orf162, C1orf174, C1orf54, C3, C4A, C4B, C4B_2, C5orf15, C5orf46, C8orf88, CA12, CA2, CA8, CAB39L, CACYBP, CALM2, CALML3, CALML5, CAMK1D, CAMK2N1, CAMTA1, CAPG, CAPN8, CARD9, CAVIN3, CBR3, CBS, CC2D2A, CCDC142, CCDC170, CCDC191, CCDC71L, CCDC74A, CCDC74B, CCDC80, CCL11, CCL18, CCL19, CCL2, CCL20, CCL21, CCL3, CCL5, CCL7, CCL8, CCN1, CCN2, CCN4, CCNA2, CCNB1, CCNB2, CCNE2, CCNG2, CCR7, CCT3, CCZ1B, CD14, CD163, CD164, CD200, CD300A, CD33, CD36, CD3D, CD46, CD48, CD52, CD53, CD68, CD82, CD86, CD9, CD93, CD99, CDC20, CDC45, CDCA3, CDCA7, CDCA8, CDH1, CDH23, CDH3, CDK1, CDKN3, CEACAM6, CEBPB, CENPF, CENPK, CENPW, CENPX, CEP15, CEP290, CEP55, CES3, CETN3, CFH, CFI, CFLAR, CHAC2, CHCHD1, CHCHD2, CHI3L1, CHMP2A, CHRM3, CHST6, CIAO2A, CIAO2B, CITED1, CKAP2, CKAP4, CKLF, CKS1B, CKS2, CLDN11, CLDN3, CLDN4, CLEC2B, CLEC4A, CLEC5A, CLEC7A, CLIC1, CLIP4, CLK1, CLMB, CLU, CMTR1, CMYA5, CNFN, CNN1, COA3, COA4, COA7, COCH, COL10A1, COL11A1, COL12A1, COL15A1, COL17A1, COL1A1, COL1A2, COL3A1, COL4A1, COL4A5, COL5A1, COL5A2, COL6A3, COLGALT1, COMMD3, COMMD6, COMP, COMTD1, COPS5, COPS9, CORO1A, COTL1, COX17, COX4I1, COX5B, COX6A1, COX6B1, COX6B2, COX6C, COX7A2, COX7A2L, COX7B, COX7C, COX8A, COXFA4, COXFA4L3, CPB1, CPE, CPVL, CRABP1, CRABP2, CREB3L4, CREG1, CRIM1, CRIP1, CRISPLD1, CRX, CRYAB, CSE1L, CSF2RA, CSF2RB, CSNK1A1, CSNK2B, CSRP1, CST3, CSTA, CSTB, CSTF3, CT83, CTHRC1, CTNNB1, CTNNBL1, CTSB, CTSC, CTSD, CTSH, CTSK, CTSL, CTSS, CTSZ, CUTA, CXCL1, CXCL10, CXCL12, CXCL13, CXCL14, CXCL17, CXCL2, CXCL3, CXCL5, CXCL8, CXCL9, CXCR4, CXXC5, CYB5A, CYBB, CYBRD1, CYC1, CYP1B1, CYP39A1, CYP4X1, CYRIB, DAD1, DAND5, DBI, DCN, DCPH1, DCTN6, DCTPP1, DCUN1D2, DCXR, DDIT3, DDT, DDX17, DDX39A, DDX51, DECR1, DEFB1, DEGS2, DEK, DEMA1, DERL2, DFFA, DGUOK, DHCR7, DHODH, DIAPH3, DKK3, DLG5, DLGAP5, DMC1, DMD, DMKN, DMXL2, DNAAF10, DNAI4, DNAJC12, DNAJC15, DNAJC19, DNAJC22, DNALI1, DOK3, DPCD, DPH2, DPM1, DPM3, DPT, DPY30, DSE, DST, DSTN, DUSP10, DUSP23, DUSP4, DUSP6, DYDC1, DYNC2I2, DYNC2LI1, DYNLL1, DYNLRB1, DYNLRB2, DYNLT1, DYNLT2B, EAPP, EBP, ECHDC2, ECHS1, ECI2, ECM1, ECRG4, ECSCR, EDF1, EDN3, EEF1D, EFHC1, EFHD1, EFNA1, EGFL7, EGR1, EGR2, EGR3, EHF, EID1, EIF1, EIF1B, EIF4A2, ELAPOR2, ELF5, ELMOD1, ELOB, ELOVL5, EMC4, EMC6, EMP3, EN1, ENG, ENPP5, ENTREP1, EPB41L3, EPCAM, EPCIP, EPHA10, EPSTI1, ERBB2, ERH, ERVV-1, ESD, ESM1, ESR1, ETFA, ETFRF1, ETHE1, EVL, EXD1, FABP4, FABP5, FABP7, FAHD2B, FAM162A, FAM174A, FAM174B, FAM20C, FAM241B, FAM3B, FAM47E, FANCI, FANK1, FAP, FASTK, FAU, FBLIM1, FBLN2, FBN1, FBP1, FBXO27, FBXO32, FBXO6, FCAR, FCER1G, FCGR1A, FCGR2A, FCGR2C, FCGR3A, FDPS, FERMT2, FERMT3, FGF1, FGR, FH, FHL2, FKBP11, FKBP2, FMO2, FN1, FNDC1, FOXA1, FOXC1, FOXD1, FOXQ1, FPR1, FPR3, FRMD6, FRRS1, FRZB, FSCN1, FSD1L, FSIP1, FSTL1, FTH1, FTL, FUOM, FXYD3, G0S2, GABARAP, GABARAPL2, GABRE, GABRP, GADD45A, GADD45B, GAL, GAL3ST4, GAS1, GASK1B, GATA3, GATD1, GBP2, GBP3, GBP5, GCH1, GDPD1, GEM, GEMIN6, GEMIN8, GFPT2, GINM1, GJA1, GJC3, GK, GLI3, GLIPR1, GLRX, GLRX2, GLT8D2, GLUL, GMDS, GMEB1, GMFG, GMNN, GNE, GNG11, GNG2, GNG5, GNL3, GNLY, GOLGA6L22, GOLGA8B, GOSR1, GPI, GPM6B, GPNMB, GPR160, GPR183, GPR34, GPR82, GPR87, GPSM3, GPX3, GPX4, GRAMD1C, GRAMD2A, GRAMD2B, GRB14, GRIA4, GRP, GRTP1, GSAP, GSDMA, GSTK1, GSTM2, GSTM4, GSTO2, GSTP1, GSTT2, GTF2E1, GTF3C6, GUCA1B, GZMA, GZMB, H1-0, H1-2, H2AC18, H2AC19, H2AC6, H2AC8, H2AZ1, H2BC11, H2BC21, H2BC5, H2BC9, H3-3A, H3-3B, H3C8, H4C11, HAT1, HAUS1, HBA2, HBB, HCK, HCST, HDGF, HEBP2, HELLS, HES6, HHEX, HIBCH, HIF1A, HINT1, HK3, HLA-A, HLA-B, HLA-DMB, HLA-DQA1, HLA-DQB1, HLA-DRA, HLA-DRB1, HLA-DRB3, HLA-DRB4, HLA-E, HLA-F, HLF, HMGB2, HMGN3, HMMR, HMOX1, HNRNPH1, HORMAD1, HOXA5, HOXA9, HOXB2, HPS1, HSBP1, HSBP1L1, HSD11B1, HSD17B10, HSD17B13, HSD17B8, HSPA14, HSPA6, HSPB8, HSPD1, HSPE1, HYCC1, IAPP, ICAM1, ID1, ID4, IDI1, IDO1, IFI27, IFI27L2, IFI30, IFI44, IFI6, IFIT2, IFITM1, IFITM3, IFNLR1, IFT122, IFT20, IFT25, IFT43, IFT81, IGF1R, IGFBP2, IGFBP3, IGFBP4, IGFBP5, IGFBP7, IGLL5, IL10, IL10RA, IL12RB1, IL17B, IL17RB, IL32, IL33, IL4I1, IL6, IL6ST, IL7R, ILF2, IMMP1L, INHBA, INMT, INSIG1, INTU, IP6K2, IQGAP2, IQGAP3, IRF8, IRS1, IRX3, ISCU, ISG15, ISM1, ITGA5, ITGA6, ITGAV, ITGAX, ITGB2, ITM2B, ITPR1, JCHAIN, JTB, KBTBD12, KCNC2, KCND2, KCNJ5, KCNMB1, KCNN4, KCTD1, KCTD12, KCTD3, KIAA1217, KIAA1614, KIF12, KIF16B, KIF18A, KIF18B, KIF23, KIF2C, KIF9, KIFC1, KIFC3, KIZ, KLHDC2, KLHDC9, KLHL13, KLHL2, KPNA2, KRABD1, KRT10, KRT14, KRT15, KRT17, KRT18, KRT19, KRT5, KRT6B, KRT8, KRTCAP2, KRTCAP3, KTN1, L3HYPDH, LAIR1, LALBA, LAMA3, LAMA4, LAMB1, LAMB3, LAMTOR2, LAMTOR4, LAMTOR5, LAP3, LAPTM4A, LAPTM5, LASP1NB, LBR, LCA5, LCN2, LCP1, LCP2, LDHA, LDHB, LEMD1, LEPR, LGALS1, LGALS7, LGALS7B, LGALS9, LGMN, LGR4, LILRB2, LILRB4, LIMCH1, LMCD1, LOX, LPAR6, LRIG1, LRIG3, LRRC25, LRRC45, LRRC57, LRTOMT, LSM3, LSM4, LSM7, LSP1, LST1, LTB, LTBP2, LTC4S, LTF, LUC7L3, LUM, LUZP2, LXN, LY6G6C, LY6K, LY96, LYPD3, LYPD6, LYPD6B, LYSET, LYZ, LZTFL1, MACIR, MACROH2A1, MAD2L1, MAFB, MAGED2, MAGOH, MAL2, MAMDC2, MANBA, MANEAL, MAOB, MAP1LC3C, MAP3K1, MAP3K8, MAPK8, MARCO, MATN2, MAZ, MB, MCEE, MCEMP1, MCUB, MDH1, MDH2, MDK, MDP1, MED18, MED31, MED7, MEDAG, MEFV, MELK, MEST, METRNL, METTL14, METTL21A, METTL2A, METTL2B, MFAP2, MFSD12, MGAT1, MGP, MGST1, MGST2, MIA, MIEN1, MIF, MLANA, MLPH, MME, MMP1, MMP12, MMP19, MMP2, MMP7, MMP9, MND1, MNDA, MOCS1, MOCS3, MOG, MORF4L2, MPEG1, MPIG6B, MPP1, MPV17, MRC1, MRGPRX3, MRPL12, MRPL13, MRPL14, MRPL20, MRPL24, MRPL27, MRPL33, MRPL34, MRPL39, MRPL40, MRPL50, MRPL51, MRPL55, MRPS21, MRPS28, MRPS33, MS4A10, MS4A6A, MSH6, MSMB, MSR1, MSX2, MT1E, MT1F, MT1G, MT1H, MT1M, MT1X, MT2A, MT3, MTFMT, MTFR2, MTHFD2, MTRFR, MUC1, MUCL1, MX1, MX2, MXI1, MYB, MYC, MYDGF, MYEOV, MYH11, MYL12A, MYL12B, MYL6, MYL9, MYLK, MYO1G, N4BP2L2, NAA10, NAA38, NACA, NAT1, NCAPG, NCF2, NCF4, NDC80, NDRG1, NDUFA1, NDUFA12, NDUFA13, NDUFA2, NDUFA3, NDUFA6, NDUFA7, NDUFA8, NDUFAB1, NDUFAF3, NDUFB1, NDUFB10, NDUFB11, NDUFB2, NDUFB4, NDUFB5, NDUFB6, NDUFB7, NDUFB8, NDUFB9, NDUFC1, NDUFS4, NDUFS5, NDUFS6, NDUFS8, NDUFV2, NEDD8, NEDD9, NEK10, NEK2, NET1, NFIB, NFKBIB, NID2, NIPSNAP2, NIT2, NKG7, NLRP12, NME1, NME3, NME5, NMNAT1, NMU, NNMT, NOL7, NOP10, NOP16, NOSTRIN, NOTCH1, NPC2, NPL, NPY1R, NR1H3, NR4A1, NR4A2, NRARP, NRP1, NSMCE1, NSMCE4A, NT5E, NTF4, NTN4, NTRK2, NUAK2, NUDT1, NUF2, NUPR1, NUSAP1, OAS1, OAZ1, OBSL1, OCIAD2, ODC1, OGDH, OLAH, OLFM4, OLR1, ORAI2, ORC6, OSBPL2, OSR1, OST4, OTUD6A, OVOL2, OXTR, P3H4, P4HB, PAFAH1B3, PAM16, PARD6G, PARK7, PARPBP, PARVG, PATZ1, PAWR, PAXX, PBK, PCDH11Y, PCDHB9, PCLAF, PCNA, PCOLCE, PDCD10, PDCD1LG2, PDCD4, PDGFRA, PDHB, PDIA3, PDK4, PDLIM1, PDLIM3, PDLIM4, PDPN, PDZK1, PDZK1IP1, PEG10, PET100, PFDN5, PFDN6, PGAM5, PGD, PGGHG, PGK1, PGR, PGRMC1, PHF19, PHGR1, PHOSPHO2, PI15, PI3, PIERCE1, PIERCE2, PIGH, PIGP, PIGY, PIK3C2G, PIK3R6, PIP, PKIB, PLA2G2A, PLAAT4, PLAGL1, PLAT, PLAU, PLAUR, PLCXD1, PLEK, PLEKHO1, PLGRKT, PLIN2, PLK1, PLOD1, PLOD2, PLP1, PLPP1, PLSCR1, PLXNB1, PLXND1, PMP22, PNISR, PNKD, PNP, PNPO, POLB, POLR1G, POLR2G, POLR2I, POLR2J, POLR2K, POMP, PON2, POSTN, POU2AF1, POU5F1, PPA1, PPBP, PPIB, PPP1R14A, PPP1R14B, PRC1, PRDM1, PRDX1, PRDX3, PRDX4, PRDX5, PRELID1, PRLR, PRR11, PRRX1, PRRX2, PRSS33, PSAP, PSCA, PSENEN, PSMA1, PSMA2, PSMA3, PSMA4, PSMA6, PSMB1, PSMB3, PSMB4, PSMB6, PSMB7, PSMB9, PSMD6, PSME1, PSME4, PSMG2, PSTPIP2, PTCHD4, PTGS1, PTHLH, PTK6, PTN, PTP4A3, PTPN20, PTPRC, PTPRCAP, PTTG1, PXMP2, PYCR1, QPCTL, RAB25, RAB27A, RAB27B, RAB31, RAB3IP, RAB40B, RAB42, RAB9A, RABAC1, RACGAP1, RACK1, RAD51AP1, RAMP3, RANGRF, RARRES2, RASEF, RASGRP2, RASSF4, RBBP8, RBIS, RBP1, RBP7, RBX1, RCN2, RCN3, REEP5, REEP6, REPS1, RERG, RETN, RFC3, RFLNA, RFTN1, RGN, RGS1, RHBG, RHD, RHOC, RLN2, RNASE1, RNASE2, RNASE4, RNASEK, RNF181, ROGDI, ROMO1, ROPN1, ROPN1B, RPL10A, RPL11, RPL13A, RPL14, RPL17, RPL18, RPL19, RPL23, RPL23A, RPL24, RPL26, RPL26L1, RPL27, RPL29, RPL3, RPL30, RPL31, RPL34, RPL35A, RPL36, RPL36AL, RPL37, RPL37A, RPL38, RPL39, RPL41, RPL6, RPL7, RPL8, RPL9, RPLP0, RPLP1, RPS11, RPS12, RPS13, RPS14, RPS15, RPS15A, RPS16, RPS18, RPS19, RPS19BP1, RPS21, RPS24, RPS25, RPS27, RPS27A, RPS27L, RPS29, RPS3, RPS3A, RPS4X, RPS5, RPS6, RPS6KB2, RPS7, RPS8, RPS9, RRM2, RSRC2, RSRP1, RTN1, RTRAF, RUNDC1, RUNX1, S100A1, S100A10, S100A11, S100A13, S100A14, S100A2, S100A3, S100A4, S100A6, S100A7, S100A8, S100A9, S100B, S100P, S1PR2, SAA1, SAMHD1, SAMSN1, SAP18, SASH3, SAT1, SBDS, SBSPON, SCG5, SCGB2A2, SCGB3A1, SCO2, SCOC, SCPEP1, SCRG1, SCUBE2, SDC2, SDC4, SDHB, SDS, SEC11A, SEC14L2, SEC61G, SECTM1, SELENOF, SELENOK, SELENOM, SELENOP, SELENOW, SEM1, SEMA3C, SEMA5A, SERF2, SERPINA1, SERPINA3, SERPINA5, SERPINA6, SERPINB2, SERPINE1, SERPINE2, SERPING1, SERPINH1, SERPINI1, SESN1, SF3B6, SFRP1, SFT2D1, SFT2D2, SGK1, SH3BGR, SH3BGRL, SH3BGRL3, SHISA2, SHOX, SIGLEC1, SIGLEC12, SIGLEC7, SIGMAR1, SIRPB2, SIVA1, SKA1, SKA2, SKA3, SKIC8, SKP1, SLA, SLAMF8, SLAMF9, SLC11A1, SLC12A2, SLC15A3, SLC16A3, SLC22A3, SLC25A15, SLC25A19, SLC25A27, SLC27A6, SLC2A5, SLC31A1, SLC39A6, SLC39A8, SLC40A1, SLC50A1, SLC52A2, SLC5A5, SLC60A2, SLC7A1, SLC7A2, SLC7A5, SLC7A7, SLCO2B1, SLFN11, SLIRP, SLPI, SMC2, SMC4, SMCO2, SMCO4, SMIM1, SMIM17, SMIM19, SMIM22, SMIM26, SMIM3, SMIM30, SNAI2, SNCA, SNCG, SNRPD1, SNRPD2, SNRPD3, SNRPE, SNRPG, SNRPN, SNURF, SNX10, SOCS3, SOD1, SOD2, SOSTDC1, SPAG16, SPARC, SPARCL1, SPATA7, SPCS1, SPDEF, SPHK1, SPINK8, SPINT2, SPP1, SPRR3, SPTSSB, SQLE, SRGN, SRI, SRP14, SRP9, SRSF11, SRSF5, SRSF6, SSBP1, SSBP2, SSR4, STAB1, STAT1, STC2, STEAP1, STEEP1, STMN1, STX4, SUB1, SUCLG1, SULF1, SUMO3, SUSD3, SVBP, SYCP2, SYNGR1, SYNM, SYT8, SYTL2, TACSTD2, TAF1D, TAF8, TAF9, TAGLN, TAGLN2, TAP1, TARS2, TBC1D10C, TBC1D9, TBCA, TBCCD1, TBX3, TBXA2R, TCEA3, TCEAL1, TCEAL3, TCEAL4, TCEAL9, TCIM, TCIRG1, TCTN1, TDO2, TEX30, TEX9, TFAP2A, TFAP2B, TFAP2C, TFEC, TFF1, TFF3, TFPI2, TFRC, TGFBI, TGFBR3, THAP4, THBD, THBS1, THBS2, THEMIS2, THOC7, THSD4, THY1, THYN1, TIMM10, TIMM17A, TIMM8A, TIMP1, TIMP3, TIPARP, TIPE1, TK1, TLCD2, TLE1, TLR2, TM2D1, TM4SF1, TM4SF18, TMA7, TMC6, TMEM106C, TMEM116, TMEM126A, TMEM141, TMEM144, TMEM14A, TMEM14B, TMEM14C, TMEM178A, TMEM179B, TMEM256, TMEM258, TMEM35B, TMEM47, TMEM59, TMEM60, TMEM71, TMEM80, TMEM91, TMEM98, TMEM9B, TMIGD2, TMSB15A, TMSB15B, TMSB4X, TNFAIP3, TNFAIP6, TNFAIP8L2-SCNM1, TNFRSF14, TNFRSF4, TNFRSF6B, TNFSF10, TOB1, TOM1L1, TOMM5, TOMM6, TOP2A, TOR3A, TOX3, TP63, TPD52, TPD52L1, TPM1, TPM2, TPRKB, TPT1, TRA2A, TRAF3IP2, TRAPPC2B, TRAPPC2L, TRAPPC5, TRIL, TRMT112, TRNP1, TROAP, TRPS1, TSC22D1, TSPAN1, TSPAN13, TSPAN6, TST, TSTD1, TTC14, TTC36, TTC39A, TTC8, TTK, TUBA1A, TUBA1B, TUBA1C, TUBB6, TXN, TXNDC17, TXNDC5, TYMP, TYMS, TYROBP, UBB, UBC, UBE2C, UBE2T, UBL5, UCHL1, UCHL3, UCHL5, UGP2, UNC13D, UNC50, UPP1, UQCR10, UQCR11, UQCRH, USP53, VAMP4, VAMP5, VAMP8, VAV3, VCAN, VEGFA, VGLL1, VIM, VKORC1L1, VMO1, VMP1, VPS25, VPS29, VSIG1, VSIG2, VSIG4, VSTM4, VTCN1, VWA5A, WASHC3, WDR55, WDR72, WDR83OS, WEE1, WFDC2, WFDC8, WIF1, WIPF1, WLS, WNT5A, XBP1, YAE1, ZBTB8A, ZDHHC13, ZEB2, ZFAND6, ZFP36L2, ZFYVE21, ZG16B, ZKSCAN3, ZMYND19, ZNF226, ZNF334, ZNF404, ZNF438, ZNF461, ZNF483, ZNF490, ZNF669, ZNF695, ZNF711, ZNF713, ZNF785, ZNF793, ZNF850, ZNG1E, ZRANB2, ZSCAN22, ZWINT
Column: mmc3.xlsx-TableS2_2-Unnamed_3
Caption: FOXC1/D1/Q1, NOTCH1, ART3, BIRC7, RAB40B, PTP4A3, CDK1, CLDN4/7, FGFR3, QSOX2, AURKB, SCRIB, and CCNB1 (**Table S2**)  Table S2. RNA clone marker genes, related to Figure 3

Paper: PMC8561166 (part 1 of 2)
